Gene lists read by software from the paper's tables and supplementary files (Rummagene). Names were converted to human gene symbols, whatever the organism studied; row order is not kept.

Genes (1667): IFI30, FAM167A, CCDC50, DHCR7, ILDR1, CSNK2A1, RUSC2, DNAJC4, SHISA5, NUMBL, RCL1, KRABD2, SLC24A3, SLC16A13, H3-5, TGDS, GJA3, HOPX, CUZD1, CXCL10, FBXW5, ATP6V1F, ARL8B, LRP3, MMP1, PPAT, SLC8A1, ZNF614, B3GALT6, NIPSNAP3B, ELMO1, NLRP2, FAS, C1QTNF6, PHB2, FASN, FOXO3B, FAM151B, FAM171A1, PITPNC1, CALML4, SLC18A2, GLUD1, PADI4, SH3BP1, TSPAN13, CHCHD4, H3C15, UCP2, TTLL12, DLL1, NMB, ANTXR2, ELAVL3, RTP4, CLSTN3, CAVIN2, LCN10, KLRK1, CPM, PRDM8, ZSCAN30, DTD2, ARF3, KLRC1, CLEC2D, ING2, GNPDA2, TGFBI, DNASE1L3, KIR3DL1, SLC25A17, ATP6V1C2, HNRNPUL2, NAIP, ST3GAL6, NCF1, HBD, GLB1L, TLCD2, HBA1, LIPE, CES1, FAM89B, THBS1, SLC4A10, ANKAR, H2BC12, RDH13, ARF4, TRIM69, GFI1, ZBTB38, RASAL1, PNPLA7, ERICH1, CIB2, CKAP2L, PRR5L, FEM1C, BROX, ULK4, LIAS, RALGPS2, CFD, MEGF6, CCDC167, ATP5ME, GP1BB, PFKM, CXCR2, ALDH1A2, TMEM101, PCDH9, RBMX, LDAH, UTP4, NDUFAF2, DPM3, FBXL19, ZDHHC6, TTC24, EIF5A, NFXL1, FAM20A, ZNF100, CDCA7, CBR4, TM7SF2, ERI1, YY2, CDHR1, ENTPD5, HMBS, CLEC12A, CD151, MCRIP2, AOPEP, NCBP1, NSUN7, CLOCK, RRAS, LRTOMT, ZNF93, CORO1B, TICAM1, GNPTAB, THOP1, DAPK2, TYW5, PML, WDSUB1, KCTD11, CYP27A1, SCAI, SDHAF1, HLA-DQA1, SPP1, ACTA2, ZNF575, SPATA13, SNRPD2, CPXM1, APOBEC3B, SYAP1, ATF7IP2, JRKL, GUCY1B1, RAC2, F8, MRM1, CR1, TUBA8, CEP112, ZFPL1, ACSL1, SCML2, CYB5R2, PRDM1, IFT43, PSTPIP2, EHD3, RASSF4, STAT1, ASPRV1, CINP, CD69, VNN2, AP1S1, GPR21, SOCS3, RNF152, N4BP2L1, LILRA2, PTDSS1, NEO1, HLA-DRB1, SARS2, ESR2, ADAM12, PDGFA, FHIP1B, ATXN7L2, TOMM40L, SH2D1B, COL7A1, MYLIP, PPBP, TUBB6, VPS18, TGM1, IL18R1, PYCR3, TRIT1, C19orf38, NID1, UGT8, MMP9, FLT1, LSR, IREB2, GP5, CLMB, ZDHHC21, NLRC3, ANLN, YPEL1, SORBS3, MRPS17, RBMS2, FLYWCH2, BLOC1S6, CYSTM1, BMP1, OLFM4, SLC2A6, DERL2, VASH1, NCAM1, C3orf52, OLFM2, ARPC4, CASP8, TPRG1, COA7, SGO1, ADGRA2, MICOS13, MMD, RRS1, PTGR1, FZD7, LOC391322, MYL9, APOL3, PRDX5, TMEM176A, SLC22A4, IL1R2, MMP10, SELENON, TBX19, MOCS1, EIF3CL, ABCA6, NOL11, TRMT61A, CMTM8, RSRC1, EXOSC5, ERF, SCAND1, EXO1, BIRC2, LMNB1, EFNB2, CD68, CMPK2, ZNF439, RTKN2, ITGA7, FBXO44, PRKX, NHEJ1, EDN1, TMEM86A, SPCS2, TUBB1, A2M, CSF3, NME1, ABTB2, RPS9, ZNF506, HCFC1R1, IFIT3, NETO2, GGCT, INHBA, PLCB1, PPIA, SLC7A1, KIFC3, UBXN8, SPTBN1, SRR, GOLM1, MSR1, MMP17, FMNL1, IFRD2, KLF11, KLHL28, PRMT3, MAL, PBLD, TMTC1, TMCC3, SFMBT2, ATP5MGL, KCNN4, DACH1, CYP27B1, CXCL5, ZNF80, GPR15, RNF144A, LMTK3, ZNF175, MYOF, PLA2G12A, SIRAL2, OLIG1, SASS6, ST14, MRM3, MAPRE3, MYL6, TSPAN15, HAUS6, CSF2, SLA2, TBC1D8B, PCBP1, CLEC10A, BMAL2, IL1RN, PDE8B, PEAK3, VSIG4, GLB1L2, SNX10, FOSL1, PTPRC, RAPGEFL1, KLHL15, CEBPE, LAG3, RAP1A, IDO1, TMEM217, BUB1B, SMC4, METTL15, ZNF683, FKTN, ABLIM1, CYB5A, ANO8, GALE, EI24, CEACAM8, CGN, A4GALT, CD79B, TMEM181, LIN37, PDE4D, TSLIG1, MYO6, POLE4, LPAR1, DPH2, TRAF5, ZNF493, DDI2, INPP4B, GATA2, TMEM102, CYP2S1, LGALS9, SPSB1, KREMEN1, TAS2R20, CFL1, GPR35, GSTM3, FN1, ACOT13, RUNX2, TGFA, AKIRIN1, GLIS3, AVL9, BAIAP2, OXLD1, PPP1R16A, P3H2, BLVRB, LYPD3, LRTM3, PSMD2, TYW2, SLC15A4, ATP8A1, IQSEC3, SLC35C1, PRR19, SDCCAG8, SF3B3, TMEM43, EPHX1, MYO7A, RAB6B, STMN1, DOCK5, IL12B, MFSD2A, AK3, TBCA, TAGLN2, TMEM141, PTRHD1, EPPK1, GGT1, PDLIM1, MYO5C, FMN1, FPGS, DCBLD2, DIXDC1, OAF, ERCC2, CDK18, COLGALT2, LZTS1, ANKRD50, TCF7L2, KCNJ15, IL2RA, RADX, ZNF326, ANKRD26, CASTOR1, RAB8A, MAP10, AFF2, HPD, REEP4, GNAL, SLFN13, B4GALT6, ATP6V0E2, TRMT112, DNAJC30, ZNF333, MRPS33, MBTD1, CD80, HGD, ZNF583, CYB5D2, CMSS1, MSC, ZNF221, RCN3, BLOC1S4, NOMO3, OGA, RGS18, P2RX1, POLI, PA2G4, PGAP1, PEX11A, IL12A, ZNF10, BLOC1S1, LCAT, PLS1, SERPINF1, PIK3R4, CYBA, TOP6BL, NECTIN3, BGLAP, EBF1, FGG, ABHD14A, NDUFC1, TYMP, CAPRIN2, ZNF239, MME, H1-0, TNS1, CPD, OAS3, PGD, ZNF528, PLEKHA7, MEP1A, ISOC1, SLPI, RAI14, AMACR, HTATIP2, ITGB2, CIITA, CAMK1G, OTULIN, ERP27, MET, CCT7, PLEKHA5, ARHGAP23, ACBD4, EPHA2, EBLN2, PYM1, RELL1, FCGR1A, TSPO, TNFRSF21, HSPB1, CEP70, LPCAT4, PIGU, CMTM4, SRGN, GPRASP2, SULF2, RB1CC1, METTL1, CYP4F3, SOX8, JHY, TDRD9, VPS4B, CDC6, MPG, ITGB3, MYBL1, GFER, C12orf75, SPOUT1, LCMT2, PZP, PPP1CC, CCDC30, SLC1A3, PHETA1, HCAR3, C18orf54, PAQR6, CAPN2, FLT4, SH2D3A, DSEL, ZNF684, ZDHHC17, SLC44A1, CDCP1, TTLL5, KCNE1, ANGPTL6, SASH1, H2AC20, SERPINB1, MGAT4A, ZNF879, RAB14, CXCR1, CD177, FAM177A1, CUEDC2, KLHDC8B, SPHK2, GNG11, MPP2, GLCCI1, LAT2, CAMKK2, CXCL11, NHERF1, CFAP70, GNG8, ZNF524, ATRAID, ZNF569, MSH3, LCLAT1, MPZL2, CRIM1, GLT8D1, HBA2, ATG101, PRIMPOL, SERINC1, CDC14A, TMEM200A, LSS, CD300C, ADARB2, H3C1, PSMC5, MCOLN2, CRISP3, DDX39A, FFAR2, RFX7, SOX4, IPO4, SNCA, RASSF8, MCRIP1, ASB2, SLC4A8, RNH1, PCNX2, IFITM3, ACVR1C, MERTK, COMMD3, THAP8, DDIAS, MLLT3, TSPAN2, ZNF292, LY6E, DUOX2, ALDOC, ANKRD22, JCHAIN, UBE2V1, RHCG, URM1, HSPA9, PVR, PTX3, SERPINB10, TNFRSF13C, ZNF484, LRP6, SLC68A1, ACTR3B, TMEM243, PCED1B, SCN9A, NR4A1, P2RX7, DZANK1, THBD, LRG1, SLC22A23, IPO5, KIAA1217, TMEM234, APOL4, RAB1B, MUS81, CEP162, H3-3A, ITM2C, RGL1, ARSG, LYL1, SUOX, LTBP1, CLASP2, PARVA, NDP, PDHX, SLC4A1, BCKDHA, PKN1, GALNT3, DCLRE1B, TES, FKBP14, GSR, GCSAML, LRRC32, ABCG1, KBTBD3, GSTT1, COMT, PRR16, CA1, EPHB6, TMEM71, TUBA1A, SERPING1, RPS15, UBE2N, SPATA20, INF2, MT2A, TNFAIP3, SIRPB1, PIK3R1, AGAP1, SLC6A12, ZNF486, CD180, HNRNPF, DCANP1, UNC93B1, SLC66A1, RAB28, RAB27B, CAMP, ATF5, FGA, CYB5R1, CD40, MTIF3, TNFRSF10C, UBE2L3, LYZ, PGM1, DGAT2, ALG1, RNF24, TRAF1, KCNK13, TM6SF1, BATF3, STRIP2, GPC4, ADISSP, KANK1, ABCA5, BLTP3B, ENPP2, KHSRP, IGFLR1, RAB37, RAB10, FNTB, SLCO5A1, TENM1, HCK, ZYX, LILRB1, FERMT2, PDCD1LG2, DDT, DSTN, C14orf132, KLRC4, CHIT1, FERMT3, VNN1, PBX1, PECAM1, PAQR4, ADCK1, CEBPA, BMP8A, C9orf40, SUSD4, SPTAN1, MTHFD2, DNAJC6, PIK3R6, IFTAP, RPL11, NAMPT, NLN, PTPRB, MRPL28, LRFN2, TNFAIP2, ADAMDEC1, DAB2, THAP6, HEXIM2, DBF4, TPMT, KNL1, ELL3, STON2, FIG4, TAS2R30, OSGIN1, PAPLN, GPT2, RPUSD2, SLC25A37, HAUS2, PDGFD, KHDRBS3, ZNF132, CCDC136, LPAR5, SFPQ, TUBGCP5, CLDN12, CLIC3, IL1R1, ACAD11, GPR162, SLBP, DNAAF11, SH3TC2, FAM174C, GSDMD, TUBGCP4, NCKAP1, ARHGAP6, FBP1, ABLIM2, GLI3, WNT5B, UBA6, CNTF, MAP1A, TAB1, AUTS2, SLC2A5, CD19, MTMR6, KRT2, WDR97, MRPS21, S100A8, ARHGEF10, ESYT1, C17orf67, MRM2, ZBTB42, CYCS, GAMT, CCDC89, SPTSSA, NCS1, EOMES, KRT9, SOX5, CDK19, KLRC3, CACFD1, PSD3, GGH, LTBP2, LEPROT, ACYP1, CLIC4, ZNF490, ARRDC1, ASCL2, ARF5, MITF, RTN1, SIGLEC5, CTSG, MGLL, TRAF2, PLIN3, LTF, DAD1, SNPH, ZNF280C, SNX29, GRINA, GCNT4, WEE1, GRAMD1B, CLEC4E, C1orf115, PIGX, KLHL14, UBXN2B, TPRA1, COL5A3, LRRC3, DEAF1, LOXL2, ZBTB43, SLC35A3, MKI67, ATAD5, KALRN, SAMHD1, ARK2C, SLC16A6, SCYL3, CCZ1B, TSEN34, ETFB, SLC35F3, TRMT5, RGS9, S100A9, SAFB, GPD1L, CXCL8, DDX60L, ADA2, FLVCR2, ISOC2, PIK3AP1, GP1BA, TAL1, SUB1, ITGB3BP, SNTA1, HCN3, CCR3, POU2F2, CIP2A, KLRC2, FAM89A, EXOSC4, B3GALT2, SLAMF8, RCAN1, LPAR3, TFAP4, ADGRD1, TLK2, DRAM2, RAC1, TBC1D12, NUFIP1, ARSK, GRHL1, PDE3A, SNX14, CYP51A1, SAXO2, FECH, SLC24A4, DLD, AGPAT4, SIGLEC1, IL20, MGST3, RAB35, NETO1, MNT, BANK1, SLC39A8, TSPAN5, BHLHE41, SPACA6, FSCN1, MCUR1, SSBP3, ASGR2, DCSTAMP, GLMN, SLC52A2, SLC26A2, IQSEC2, LARGE1, MPO, PHOSPHO2, C3orf18, LRIG2, RNF149, SEMA3C, USO1, FADS1, TRAF6, DHRS7B, WBP1, INTS5, IFI44, DGCR6L, GBP1, PARP8, RAB1A, RNF157, SMURF2, ARHGAP18, MACF1, NR5A2, HMGCR, SLFN12L, ARPC1B, RPL36, ZNF554, LCN2, SREBF2, B4GALT7, AKT1S1, CRIP2, IL4I1, AMZ1, TXLNB, ANXA3, DNAJC19, PSTK, CACNA1I, NIBAN1, RAP2B, ZNF365, RTN4, SLC34A2, BPHL, SSR4, SQLE, PPP3CA, GPAM, DUSP2, LYRM9, ABCA13, EPS8, C17orf107, XPR1, THOC6, FMNL2, ACP6, CADPS2, VPS13A, LIPN, ADTRP, ETNK2, BAZ2B, FUOM, HK3, GPR137, SYNM, IFT172, APOBEC3G, ZNF839, SLC1A2, SECTM1, MTCP1, AGTRAP, PLEKHF1, RIPK2, MTBP, PFKFB2, NR1H3, PPP4R1, EDA, ITIH2, UQCC2, NBAS, FRMD4B, ROBO3, NOTCH3, ATP2C2, ITGA2, JUNB, CDH1, IL31RA, NT5C3B, NAGK, CACNA1A, ATP1B1, CFH, RESF1, VWF, SARDH, CDC42, GAR1, RAB8B, KIF27, CCL24, TRO, TRDMT1, PTPN22, BBS1, CSE1L, TMEM176B, TJAP1, STAT4, NRIP3, ZNF563, PGLYRP1, PFN1, KLRD1, EPB41L3, C2CD2L, ZFP36, APOBEC3H, SHROOM3, PARP10, SEMA6A, STRN, ZNF429, HNRNPM, SHPK, SLC25A22, PDZD2, FAM133B, SYNGR1, SPTBN5, MMP25, UBE2E3, CCR9, RBM4B, DMAC2L, ANKRD28, MCL1, CYP1B1, ILK, COTL1, PRR5-ARHGAP8, DHCR24, PAIP2, ITGAM, FARSB, GLMP, CTSA, ABCG2, NINJ1, ABRACL, H4C1, SRBD1, NLRX1, SMPD3, MEST, SOCS6, ST8SIA1, IL27RA, DBP, EIF3A, NAB2, GTSF1, PACSIN1, CTSZ, RGS1, SGMS1, COL12A1, DDRGK1, MAPDA, TMEM25, MYO10, SNX11, ATP1A1, THEM4, HSD3B7, PHPT1, PUSL1, PRDX2, GNAO1, GCH1, ACE, CALCRL, TERF1, TLR5, IFI44L, RASSF6, IL1RAP, ARHGEF12, HDC, EXD2, FGFBP2, MRPS12, TRPT1, CCDC88A, ZFP82, ANXA5, MOCS2, RASGEF1B, LOXHD1, UNC13B, CHMP6, CD52, NCALD, STK36, LAMA5, GMFG, TMEM106C, OR52E2, XAB2, TUBA1B, ECHDC2, NONO, ARRDC4, IFT80, RPL6, CACNA2D4, KIF3B, SNRPA, THRAP3, OSBPL10, CENPH, CRTC1, TRIM6, CIMAP1B, RWDD2B, INAFM1, MRPS34, ARHGAP11A, GALNT11, FCER2, RAP1B, TYMS, NTN4, FLT3, KCTD1, RAB6A, FZD1, FBXO46, KIF19, TSR3, G6PD, PRKAR2B, VRK2, LAMB2, RECK, TRAPPC5, PMP22, TNFSF18, KCTD20, ARG1, MYO1G, EIF4E, TSPAN9, GIMAP4, TRPM6, CDC7, DAGLA, HDGFL3, STOM, BATF2, SRRM1, GCLM, GP9, SH3PXD2B, CKS1B, CEACAM4, TNFSF11, GBP5, AKAP5, ABCD2, REEP5, PAPSS2, PTGR2, PLEKHM3, GPR141, SLC16A1, HDAC11, SLFN5, PRMT2IP, B3GAT3, B3GNT5, MUC20, DDX17, TCN1, CD2, PF4, LGALS1, HIKESHI, CALD1, ZFYVE28, ENPP3, VWA5A, ASF1A, SMAD1, TRIM3, EMP1, CD93, APOBR, SEPTIN10, AGTPBP1, IRAG1, TIMCC, IFI6, SSNA1, PNPLA8, HLA-DRA, PLS3, MTERF3, PDE7B, GK5, HGF, RAB3D, PLD4, CAMK1, PTPRM, TUBA4A, FAM114A1, ZNF816, SLC45A4, SLC4A11, OSBPL8, NAA16, KIAA1671, NME3, SNAI3, ALAS2, NUP160, SPRY2, GALNT6, MYL12B, CREB5, XCL1, CRACD, PLA2G4A, S100B, F2RL1, PSME2, GIN1, CPA3, ZNF90, PUS7, NDUFA3, FAM111B, BTBD3, CPTP, YDJC, TMEM144, PHYH, RAB7A, BLNK, SLC2A4RG, PPP1R2, PDLIM2, LYRM4, G0S2, SMAD7, MYBL2, KIAA0930, ATP5MC3, TEX261, SLC9B2, TMEM8B, SEPTIN5, GZMH, MARCO, SBNO2, EFCAB13, TUBB2A, TMEM255A, DYNC2LI1, ZFHX2, SPAG1, VLDLR, SLC4A7, ZNF418, ZBTB1, WASHC3, RNF19A, MAP3K20, HNRNPA1, LAGE3, MVD, IFITM1, GADD45G, PTPRS, LRRC41, NEK6, ITGA2B, ATP2B1, YAP1, CRISPLD2, ZNG1B, TIPARP, CALHM6, UST, DSG2, SLC35G1, PARD6A, KLRG1, ZNF324, ARID2, PROK2, PTRH1, ADGRG5, MREG, LIMS1, LDLR, ZBTB16, FCRLA, RRM2, HSPA4, CD300E, SREBF1, IL19, RAB4A, RND1, ERBB3, MDGA1, SOCS7, PLXNA4, IL18RAP, TRIM28, U2AF1L4, RAB11FIP2, SPAST, FAM174A, ZNF22, C1orf21, HMGCL, RABGEF1, PCGF3, KLF4, ZNF444, ZNF229, PAX5, ANO10, EPOP, IDH2, ADAMTS1, GSDME, SSBP1, CLHC1, C7orf25, APRT, ARPC5, PYGL, ZNF573, SLC31A2, SRGAP2, ADO, MOCS3, CHST7, XRCC5, CYB5R3, TENT4B, RABAC1, BCAR3, CSNK1G3, SPINDOC, DSC2, RPS26, MAP2K6, NCAPG2, SNRPD3, VAV3, FAM13A, FAAH2, DMPK, TNS3, SLC35D4, CDK4, SLC14A1, FAXDC2, DCTN3, SH3BGRL3, H2BC11, DDX5, CDON, SV2A, NAPB, PALD1, POTEE, ZNF469, CMKLR1, TEX9, GFPT2, HMGCS1, NXT1, CD70, WARS1, MYOM2, PHLDA2, ADSS2, NUDT11, UBE2V2, CCR5, FAM20C, SNAPC1, PRKCH, VCAN, INTS2, CCL19, SAP30, ESPL1, DLG4, CD36, PEG10, EML6, PTGDS, RABL2A, TCN2, MMP8, CD24, ADAP2, SGPP2, GLT1D1, ZNF438, CATSPERB, TNFRSF4, TMEM170B, CCDC134, TKTL1, LAMP5, SCD, F13A1, GPC1, RHOT1, RAB29, ME1, RBL1, SRFBP1, RELB, SDHC, PITPNA, FAAP20, PTGER3, DLEC1, TTC39B, VANGL1, SCD5, PAX8, ABHD17C, CLGN, FYTTD1, GLIPR2, ZNF286A, IL15, LBR, PPP2R2B, CCDC78, CD109, TGM2, PLAAT5, TMEM168, DOCK3, EOLA1, PRF1, HEATR9, RPS12, HAS1, EIF3L, HS2ST1, ZNF57, FOXP3, TBKBP1, EOGT, ZNF546, ARL6IP5, COPB1, PPIF, KLHL25, DNAH10, ARMC2, RBM43, KCNE5, GET1, CLDN23, PRKAR1B, ATF3, RAB31, SCN8A, CCSER2, ZNF675, HIC1, MON2, GSTZ1, TFCP2L1, GPR52, RABEP2, TULP3, PHLDB2, PIGF, HLF, ZNF540, CCDC71, IGSF10, RPRD1A, PLAT, HLTF, EPS15L1, FOXD2, SOBP, UBASH3A, IL27, AKT2, ASPHD2, LTB4R, RAP2A, PLA2G4C, MRC2, CCDC57, STK38L, DRAM1, SLC45A3, LILRA1, FGB, ACO2, CKB, USP24, F2R, CXCL9, HEY1, COL17A1, MSMO1, TMEM150B, PELI3, TNFRSF18, IPPK, C1QB, NUDT18, MKRN3, AASS, CEBPD, FRMD3, ARPC3, SLC7A8, NKIRAS2, RAI2, HBEGF, CASP5, FCGR3B, ZBTB7B, PRG2, KRT73, CACNG8, OAS1, SMIM8, BANF1, GFOD1, CHKA, AKR7L, CYRIB, BAZ1A, GPR160, FEZ2, MIS18BP1, PLEC, CD96, DRC4, HPCAL4, MYLK, CLDN15, HBB, IDNK, CDKN1C, BNIP3L, NUMA1, PLXNA1, KIF21A, FLACC1, HOXB3, UBASH3B, RIMS3, RAB5C, RAB15, RNASET2, ALKBH7, CCT6A, ARHGAP20, CD274, RASGRF2, EFCAB7, TAF2, ZNF354A, FDX2, DHX58, LENG9, MTHFD2L, TNFRSF11A, AURKAIP1, RPL26L1, PABPC1, METTL6, BNC2, GJB2
Column: annrheumdis-2018-213524supp003.xlsx-Basal-state-Gene_Symbol

Paper: PMC6225799 (part 1 of 2)
